Paper: PMC12107126
Gene lists read by software from the paper's tables and supplementary files (Rummagene). Names were converted to human gene symbols, whatever the organism studied; row order is not kept.

Column: pnas.2401207122.sapp.pdf-11-VDUP1_T_XNIP
Genes (16): APOA4, ELOVL4, ERCC2, GH1, HPD, INHA, LYVE1, OMG, P4HB, PREP, REV3L, SART3, TRAF6, TYMS, VCAM1, VWF

Column: pnas.2401207122.sapp.pdf-12-POR
Genes (16): APOB, CHRNA1, CXCR4, EDNRB, GBE1, GLB1, GNAS, GNMT, GUSB, HLA-C, ITPR3, MTMR6, RHO, RPS6, SPTBN1, TGFB3

Column: pnas.2401207122.sapp.pdf-18-CLRN1; pnas.2401207122.sapp.pdf-18-ENSG00000163646
Genes (42): CLSTN2, CNTN1, CNTRL, COL4A6, COL6A5, COL6A6, COLQ, COMMD2, COPB2, COX8A, CP, CPA3, CPD, CPNE4, CRABP2, DAPK2, DAZL, DBR1, DHX36, DNAJC13, DPH3, DZIP1L, E2F2, EAF1, EFHB, EIF2A, EIF4B, EMCN, EPHB1, ERAL1, ERI1, ESYT3, EYA2, FAIM, FBXW5, FIGLA, FKBP8, FLNA, FOXL2, FXYD4, GALNT15, GPR149

Column: pnas.2401207122.sapp.pdf-19-GPR87; pnas.2401207122.sapp.pdf-19-ENSG00000138271
Genes (38): GRK7, GYG1, HACE1, HACL1, HERC3, HES3, HLA-DQA1, HLA-DQB1, HLA-DRB1, HLTF, HPS3, HSPA8, IFNL2, IGSF10, IL1RAP, IL20RB, INS, KAT2B, KCNH8, KDM1B, KIAA0753, KLF15, KLHL36, KY, LVRN, LYPD4, MADD, MAGI2, MBNL1, METTL6, MINDY4B, MME, MSL2, MYH4, NCK1, NEK11, NEK9, SAXO6

Column: pnas.2401207122.sapp.pdf-20-NKIRAS1; pnas.2401207122.sapp.pdf-20-ENSG00000197885
Genes (39): NLRP3, NLRP5, NME9, NMNAT3, NPHP3, NSUN2, NUDT16, NYAP2, OR2B2, OR2F1, OXNAD1, P2RY1, P2RY12, P2RY13, P2RY14, P2RY6, PAQR9, PCCB, PCDH18, PFKFB1, PFN2, PIK3CB, PIK3R4, PITPNM2, PLCH1, PLCL2, PLOD2, PLPP1, PLPP2, PLS1, PLSCR4, PLSCR5, PPOX, PPP2R1A, PRR23A, PSME3IP1, PTDSS2, PXYLP1, RAB5A

Column: pnas.2401207122.sapp.pdf-21-RAB6B; pnas.2401207122.sapp.pdf-21-ENSG00000154917
Genes (41): RAP2B, RASA2, RASGRF1, RBP1, RET, RFTN1, RFX1, RMDN3, RNF13, RNF7, RPL15, RPSA, RTTN, RYK, SAP18, SATB1, SELENOT, SEMA4F, SERP1, SGO1, SH3BP5, SHC2, SIAH2, SLC25A36, SLC29A4, SLC35G2, SLC5A1, SLC9A9, SLCO2A1, SNRK, SNRNP200, SNX20, SOAT1, SOX14, SPSB4, SRPRB, STAG1, STK36, TAF1D, TBC1D5, TF

Column: pnas.2401207122.sapp.pdf-22-TFDP2; pnas.2401207122.sapp.pdf-22-ENSG00000114126
Genes (24): TMEM108, TOPBP1, TRIM28, TRIM42, TRIML1, TRPC1, TXNIP, TXNRD1, UBA5, UBE2E1, UBE2E2, WEE2, WWTR1, XKR6, XRN1, ZBTB38, ZC3H8, ZIC1, ZIC4, ZNF132, ZNF263, ZNF385B, ZNF385D, ZP3
